Paper: PMC11340134
Source: Rummagene, which extracts columns of genes from supplementary tables. Genes are given as human symbols even where the study used another organism, and not in the table's order.

Column: 12967_2024_5530_MOESM1_ESM.xlsx-Table_S2-Unnamed_1
Genes (87): MNDA, AIF1, KANK2, CXCR6, CD70, CSE1L, SH3KBP1, NPL, ACP5, CCL3L1, C1orf162, KIRREL3, ASGR2, IL4R, GIPR, UPP1, EXO1, GIMAP8, CTPS1, BTN2A2, CCR2, NRP1, ICAM2, ATM, CLEC10A, ADAM28, IVNS1ABP, S100A4, ELMOD3, SIGLEC5, RALB, CREB5, GPR25, AIM2, CBX6, CD52, ASB2, SERTAD2, PHLDA1, CAMTA1, ABLIM1, ABHD3, COL4A4, SAMSN1, CD22, TPK1, HLA-DOB, PIK3IP1, NCF1, RPS5, CYP27A1, IL17A, SIRPG, GBP3, FYN, ADRM1, DLL4, AKT3, ACTN4, ICAM3, CDH3, CD38, IL1RN, ADAMTS3, B3GAT1, TNFSF14, NEFL, GPR65, SNURF, ACADM, CD40LG, AICDA, CXCR1, FABP5, ABAT, TXK, KLRF1, LILRA5, SLC7A7, FPR2, STAT5A, ACAP1, FCRL6, SETD7, FCGR2C, ABCD1, IL23A

Column: 12967_2024_5530_MOESM1_ESM.xlsx-Table_S2-Unnamed_2
Genes (84): C1QC, RDX, SMAD4, GEMIN6, NOL11, CCL1, STAC, ILDR1, FRAT2, ITGA2B, CD4, RSL1D1, CD101, AHCYL1, CDA, IL32, LDB3, SIK1, FADD, AHNAK, CD180, SPP1, CCR9, IL17RA, DPYD, MYL6B, SMCO4, SIGLEC8, UQCRB, STAT5B, LGALS1, CTSD, TREML4, GLIPR1, CDK5R1, FLT3LG, DAB2, METRNL, CD72, RETNLB, SPCS3, TBX21, IL5RA, CD14, SLAMF9, IL21R, CFP, ADAM12, GREM2, PLA2G4A, MRC1, PDCD1LG2, PDGFRL, STEAP4, SIRPA, CYBB, DHFR, DDX55, AXL, GPR183, SELL, ENTPD5, APOL3, COL5A3, AHSA1, EXOC6, HIVEP2, PTRH2, CD53, SIT1, CLEC4A, SDCBP, ACTN1, CCNA2, BIRC3, AQP9, CSRP2, CPA3, CLEC17A, ITGAL, FZD2, KIR2DL2, GLS2, CASP3

Column: 12967_2024_5530_MOESM1_ESM.xlsx-Table_S2-Unnamed_3
Genes (84): P2RY10, P2RY14, SATB1, CAPG, CMA1, CCNA1, C1GALT1C1, RRAGD, MAPK7, PDCD1, IARS1, C1orf162, GPR27, KIR2DS1, BST2, LGMN, TRIB2, RNF141, GZMM, CCL14, VNN2, TMED2, GASK1B, CLEC9A, CD59, TREM2, BTN3A2, TRAT1, STX4, BRIP1, NTRK1, TNFRSF1A, C5orf15, DYRK2, RAB27B, NAA16, HAVCR1, USP9Y, DAPK1, TIMM13, NFATC2IP, GNLY, DAB1, CD40, NIBAN3, MFAP3L, FST, C2CD4A, ALDH1A2, ITGAM, SLC35B3, SLC6A4, LTC4S, EVI5, CHST15, ERBB3, PTGS1, LONRF3, CD109, CASQ1, GRB2, GSS, LAMP2, IRAG2, MARCKSL1, CLEC5A, ITGB3, MS4A6A, MGAM, PNOC, CSF1R, TLR9, ADAM8, IL7R, ASGR1, METTL21A, CD79B, ADCY9, PTPRC, ARHGAP10, CD2, DDX17, CDKN3, PDCD6

Column: 12967_2024_5530_MOESM1_ESM.xlsx-Table_S2-Unnamed_4
Genes (78): BLK, AHCYL2, UBASH3A, CD1D, BCL6, DLEU7, RBMS3, IFITM2, CCL20, LDLRAP1, SERINC5, FOSB, MBP, SELL, PARVG, KIR2DS2, TACSTD2, SELP, CD300E, C5AR2, CDHR1, XPO6, CD86, ALDH3A2, CD6, SIGLEC10, BTNL8, PTGDR2, KLHL7, TRADD, C2CD4B, CNPY3, TOGARAM2, CCT6B, S100A12, CEACAM8, WIPF1, SP100, HNMT, CCL3L3, F11R, GATA2, DLC1, RARA, FOXP3, SEC14L1, ATP10D, HAPLN3, GPT2, CCL23, IRF1, FCRL1, AQP3, C1orf54, RPL37A, CTSS, ZAP70, PTGS2, SH2D6, LST1, GSTA4, ENG, LILRB5, ITK, F13A1, CDH2, REPS1, PELO, FCRL2, HIGD1A, DACH1, MAN1B1, MICB, CTSG, CLCN5, MINPP1, PRDX1, HSD11B1

Column: 12967_2024_5530_MOESM1_ESM.xlsx-Table_S2-Unnamed_5
Genes (75): UPK3A, CXCR2, CARD8, RRP12, KIR2DL1, GP1BA, RPS24, HELLS, SLC15A3, CD200, MMP15, DNAJC12, CD37, BACH2, FCAR, KRT80, KIF11, ZCRB1, DCAF12, CD68, MSRB1, FCER1G, GMPR, CRTAM, CA2, CD207, INPP5F, ARHGAP15, ITGB1, PGGHG, IFT80, TNIP2, FCRL3, HLA-DMB, VIM, PSAP, DARS1, TXNIP, CCL26, IDH3A, MDH1, SKAP1, CD19, PLEK, RAE1, RNF125, CLEC4C, ALCAM, KLRG1, CCR7, RNF128, SCG2, RNASE2, SYNM, CCL4, NOS2, NOTCH3, HUNK, DOC2B, CXCR4, ENPP1, EGR3, ITGA4, ALDH9A1, BCL2, GZMA, YBX2, CLIC2, KIR2DS5, DAPK2, C3AR1, CNPY4, SLC40A1, APOBEC3A, HTR2B

Column: 12967_2024_5530_MOESM1_ESM.xlsx-Table_S2-Unnamed_6
Genes (75): PRSS23, CAVIN2, EMP3, FCRL5, COX7A2L, PNPLA6, B3GALNT1, CD7, FCGR2A, MMD, CASP5, IL26, TNFAIP2, KNTC1, EMP1, L1CAM, SVIL, PTGER2, TMPRSS3, ADGRE3, LAMC1, XRCC6, CREB1, CYRIA, CCL5, RPS7, CR2, ABCA1, CD55, RAET1E, CD83, MS4A1, PILRA, CD302, AKR7A3, CCL18, KIR2DL3, IL3RA, ACTG1, IGF1, HLA-DPA1, GPR183, SIGLEC1, DYNLL1, BMI1, CYP27B1, CDC5L, DOCK9, THUMPD2, LRRN3, TNFRSF10C, FCER1A, HDC, FCGR3B, DPP4, ALOX15, CD300LB, CD14, MS4A2, DUSP6, DRC2, SRA1, STAP1, CD4, CD3D, GZMH, ITGB2, CALD1, CCDC88A, RAB38, CSF2RA, CPM, IGF2, CCR5, HSPA4

Column: 12967_2024_5530_MOESM1_ESM.xlsx-Table_S2-Unnamed_7
Genes (71): TNFRSF11A, SIGLEC7, ANXA5, TCF7, BASP1, RPS9, FCN1, KIR3DL1, EEF1B2, TIGIT, CRTC2, LIPA, CTSZ, FCGR2B, PTGIR, PTGES2, HSPB6, LRRC32, MAGED1, TMBIM6, TCL1A, F12, FASLG, RGS16, FCRL4, TAGAP, TNFRSF6B, MOCOS, FGF7, CD3E, NUF2, CNR1, ABCB1, CD160, ITGA2B, CREB3L4, GZMK, UBD, NR4A3, RCSD1, BBS12, GPR137B, FGF18, KLF5, LCORL, GPRC5C, MAL, PECAM1, EIF3M, GNAI1, FCRLA, BZW2, MMP25, CD300LF, NME8, TNFRSF17, CEACAM3, HLA-DPB1, HEY1, ATP5F1B, GATA3, CLEC1A, CD84, LAIR2, AMT, EXOSC9, SIGLEC14, CD96, PLAU, CD209, CCNB1

Column: 12967_2024_5530_MOESM1_ESM.xlsx-Table_S2-Unnamed_8
Genes (65): MYC, PQBP1, GABARAP, ARL1, FUT5, IL12A, EIF3L, CD63, CD33, HDAC9, GRIN1, HAL, CSF1, IFI16, THBD, S100A8, TRAF3IP2, TREM1, EZH2, BST1, CNR2, IL17C, LAMP3, SIGLEC9, MC5R, TOX4, RYR1, ABTB1, TESPA1, ACTR3, IGSF6, CD3G, CD55, PRC1, KIR3DL2, CXCL1, ATP6V1B2, FRMD4A, CSF3R, ATP5MG, CFHR3, BIRC5, CCR7, FKBP4, AKNA, NUCB2, ST3GAL6, CRTC3, LMNB1, FTL, ZEB2, HOXA1, FCGR3A, ADAMTS12, FGF2, FURIN, LSP1, ST8SIA4, DBNL, SIGLEC6, ZCCHC2, FCGR1A, IL2RB, LRP1, ISM2

Column: 12967_2024_5530_MOESM1_ESM.xlsx-Table_S2-Unnamed_9
Genes (66): NDUFB9, CSF2, CRYBB1, TAL1, UBA52, CD36, FN1, TLR8, GDE1, HDGFL2, INKA2, COL4A1, GNG7, CDC25C, PDPN, CFL1, ITIH2, CCL13, CHRM3, NRP2, GAB3, DUSP2, EIF1, LRRC42, CYTH1, S100A9, MICA, KLHL21, FERMT3, PSAT1, CFLAR, HS2ST1, DEPDC5, RUNX2, IL17F, CD69, GLUD1, HK3, ATIC, TEX264, RAB1A, STAB1, GPX1, OFD1, TMEM204, GPR18, TREML1, ANK1, ENC1, SAV1, CSNK2A2, LIME1, P2RX5, ARHGAP25, FZR1, HLA-E, NELL2, HLA-DQA1, ATP6V1A, LCK, HSPA6, TYRO3, CD151, FAM117B, NCR1, SLC18A2

Column: 12967_2024_5530_MOESM1_ESM.xlsx-Table_S2-Unnamed_10
Genes (62): SLA, IL34, CDK5, BCL2L1, FOSL1, ITGA9, PKM, MPZL1, IL17RC, GPSM3, CLEC7A, TRABD2A, OSBPL1A, SELE, EIF4A1, RETREG1, CCL21, KLRC1, RHOA, GATM, CD8A, KRT23, ESCO2, CSTA, PHRF1, VNN1, CMKLR1, MARCO, TRAF1, SORL1, NOSIP, ATP5F1A, AMPD2, OGT, LTK, ANKRD22, FHIT, DAZAP2, TFEC, MPL, DAXX, HRH1, ULBP1, VCAM1, NCAM1, HVCN1, FSTL1, IKZF1, CYLD, PDE6C, HS3ST1, PORCN, MICAL3, FFAR2, CDC7, RGS1, CHST12, CEBPA, CD47, KRT86, GM2A, KDM4C

Column: 12967_2024_5530_MOESM1_ESM.xlsx-Table_S2-Unnamed_11
Genes (61): MAK, DAPP1, FABP1, ELMO2, TSHZ2, SFXN3, RUBCN, CAPZA1, CTBS, NFKBIA, CLTB, FES, IL18BP, IL10RB, FPR1, NKG7, C1QB, ADGRE1, PROK2, DGKH, SOX5, RNASE3, GIMAP5, NCOA4, MMP12, GUSB, DUSP14, CSTB, CENPF, SPIB, KIR2DS4, FUT4, PKD2L2, SLC25A37, ITGB4, FUCA1, GFPT2, PDIA4, HLA-DQA2, RTKN2, CETN3, IGFBP5, SELP, PSMC4, PRKCA, CD27, PDE4B, MLST8, CD48, TSLP, CLIC3, BCL11B, ADA2, WNT5B, ETS1, NCR2, FBXO30, TIPIN, COL23A1, IL17RE, B3GALT2
